Gene lists read by software from the paper's tables and supplementary files (Rummagene). Names were converted to human gene symbols, whatever the organism studied; row order is not kept.

Genes (1274): ALDOC, RALY, POLR2F, TMEM47, SOHLH1, USHBP1, GADD45B, RIIAD1, BICC1, SCARB1, PFN2, SLC22A17, SSBP2, SLC30A3, DDX17, DNAJC10, RHBDD2, FKBP7, ARHGDIB, ITGAV, CYRIB, CAPG, FAM13C, TYROBP, PSMG1, STING1, EPRS1, CFL2, ZNF428, EIF3H, RAMP1, SNRNP70, VPS28, VASP, DDX18, IFI44L, PDGFD, FOSB, STX8, DDOST, PSMD3, PBX1, SPOP, SHOC2, GNG10, NEDD9, EEA1, LDB2, PLA2G7, FKBP10, TXNIP, CARD19, AKT1S1, UBL5, EPHA3, EIF2S2, PGD, PHF5A, PNLIPRP1, PFN1, SGK1, PLS3, DAZAP2, FBXO4, RAD21, CYYR1, GMFG, ABI3, MECOM, CCN1, GTF2B, MYH9, EMP1, VWF, NAMPT, REEP3, SMARCE1, THOC3, IFI6, RBM39, SMIM19, LAMB1, FBLIM1, THOC2, GPX7, LGALS3, GEMIN6, KIFAP3, RGL2, SMDT1, KMT2E, COL8A1, HSBP1, NHERF2, JAG1, FBLN5, PRAF2, LMO4, EIF3G, VEGFC, IGFBP6, PUF60, ECHS1, MFAP2, FBXW11, RNF19A, GNG11, KRT10, ABCC8, SUCLG2, HNRNPU, CSTB, DYNLT1, ATP5F1A, HEBP1, NPM3, MRPS9, NDUFA6, SNRPN, EIF2S1, ADAM9, SDC2, TMEM208, PRDX4, ESD, CSNK2B, PNPLA8, NDUFS6, TMOD3, MACROH2A1, PIPOX, BEX4, GBGT1, TSC2, RPS23, CSRP1, PJA1, ACSL5, RGS18, IL15, COL1A1, DNAJB4, ST6GALNAC4, FLT4, CEL, SLC25A4, FYN, CST3, EGR1, CHGB, MYD88, TEX264, TIMM22, OAS1, SVBP, CCN3, ADD3, RPS15, ATP1B1, PPP4C, BCKDK, NDUFA12, CEBPZ, ZFP36L2, UBE2V2, IPO11, MOXD1, TMBIM6, IK, SCG5, MRPS15, SMIM26, CTNNB1, STXBP6, UQCC5, FHL1, EFNB1, NDUFB3, SDF2, MYC, CRABP2, CDC37, AK1, TMEM128, GYG1, HBS1L, NFKBIA, SRA1, CCPG1, TPGS1, COX7A2L, TCP1, ANAPC13, ANTXR1, RPP21, RACK1, ATL3, MATN2, C1QA, MORF4L1, TM9SF3, DEPP1, DUSP6, SNX4, MYO1C, TUSC3, OTUD6B, HDDC2, PSME2, CAST, TMEM183A, CTSS, ISYNA1, MRPL27, DCTN4, LMO1, P4HA1, EIF4B, MAP7D3, STOM, ATF6B, CAVIN1, GOLGA7, PCBD1, ZNF326, DYNLRB1, CLPS, PPIG, HBEGF, RBMS1, SSR2, NR4A2, DKK2, MAP2K3, SCG2, LAMC1, TMEM225B, PLAU, PLIN2, EGFL7, MRPL21, ZFHX3, PPP4R2, EEF1A1, MMP2, CD80, MOCS2, IGFBP7, SMARCA2, RPL17, LTBP3, MCL1, PSMD8, FDPS, MZT1, SEC31A, STARD3NL, BHLHE40, EDEM2, BCAM, HMGB1, U2AF1, ATG7, THBS1, IMPA1, COL3A1, WDR45B, MAPRE2, S100A16, ZNF106, PAM, CDKN1A, ENY2, LUZP1, COL14A1, MCFD2, NOTCH1, ATP2B1, CAV1, RGS2, RPL35, ANXA1, PGRMC1, PLA2G1B, RASSF3, CRYBA2, NDUFV3, SH3GLB1, GNAI2, SKP1, ETFB, NDUFS7, STMN1, PDE6D, CCDC85B, KITLG, RAD23A, SYPL1, ELOB, TMED9, PSMD14, SDF4, SCG3, PHACTR2, SLC2A2, CPQ, TM4SF18, COPS4, TAX1BP1, C5AR1, MYCT1, MYDGF, TMEM106C, NDFIP1, ALG5, ZNF593, B4GALT4, FXYD6, HNRNPUL1, COMMD2, TMA7, DPY30, TPT1, NBAS, NDUFB11, RBBP6, TPM3, ATP6V1F, DYNLT3, NICOL1, ARHGAP5, NOL7, TMEM126A, LGALS1, OAZ1, GGNBP2, TGFB1, CXCR4, RAB34, RPL27, DENND5A, KANK2, RTN3, IAPP, TBCB, DARS1, ADGRL2, COX17, MKKS, RPL8, MILR1, LSM8, PDE4B, WLS, MED28, MANF, SPARCL1, CPA4, EMC6, FUS, HMGB2, TBXAS1, RPS16, C1QC, PRPF6, TM4SF1, PSMC4, SULT1C4, RPS21, SUMO2, TIE1, THY1, EHD4, NDUFA2, KMT2B, SLC39A10, FTL, PRDX1, OSMR, TMSB10, ELMO1, NCKAP1, EMC9, MED29, PLEKHB1, RALA, CRISPLD2, TXNDC15, HDDC3, IL6ST, IQGAP1, RPL10A, SEC61A1, CCDC90B, GSTO1, ZBTB16, MAGED1, PIK3C2A, NOP53, JCAD, STT3A, PPP1CC, GNB1, TUBA4A, PDGFRB, GCC2, ZFP36, INS-IGF2, PLEKHA2, PRRX1, TCP11L2, RPL13, ARPC5L, SF3A1, TSTD1, NKX2-2, PRMT1, TXNDC5, DAB2, VDAC1, EFEMP2, RBP1, IL18, CFAP20, CHRNE, CALHM5, PDLIM3, ATP6V0D1, KLHDC3, RPL4, ADRM1, EXOC7, CXCL8, UBE2D2, GLRX3, DDX39B, EBF3, CTSB, PPP1R12A, SSB, AMDHD1, ANXA5, TAPBP, SYCN, HAVCR1, VIM, CTSH, FERMT2, RARRES2, GFOD2, GUK1, ARF4, TXNDC12, SCPEP1, OGT, PTGFRN, RGS1, RPS3A, GOLGA4, FAM114A1, TIMM8B, MSR1, LUM, TOPORS, SAMSN1, PRPF40A, NAP1L4, CXCL12, SERPING1, ODC1, MFAP4, SEC61B, PRKCSH, NDUFB2, PGM2, GTF3A, ARL4A, PNLIP, SRI, TIMM17A, IMMP1L, EMP3, TGFBR2, ISCU, RUNX1T1, OCIAD1, MRPS31, SSR3, UBE2E1, AP1S2, USP11, LIPA, HNRNPM, RNF181, SSR4, ASPSCR1, CHD9, MBNL1, PLD4, SLC25A25, WSB1, NOSTRIN, CLEC11A, CCDC198, ASPN, MRPS5, DTWD1, GLIPR2, RGS10, PSENEN, CNOT2, PDLIM1, PTMA, OLFML3, TUBA1B, CFAP65, KARS1, ARHGEF15, PCDH17, OAS2, DERL1, FAM120A, SHE, MACF1, PSMB9, OSTF1, CD164, AHSA1, CASTOR1, ROCK1, ROBO4, PSMB1, CD69, BBX, SUCLA2, MX1, CYP1B1, PFDN6, UCHL1, MRPS25, MAPRE1, TEAD2, EFEMP1, IL33, RNASEK, NDUFAF3, VMA22, MMP14, MTUS1, GPX3, IFT43, SNAI1, PSMB5, PSMC1, TCF25, SRRM2, UBB, SPTBN1, RPS27, UGCG, DRAM2, TIMP3, PTBP1, NOP56, C7, MYLIP, MPC2, MYO1B, CCT2, SF1, PAPSS1, CD40LG, RNF13, TMEM59, CALD1, ARRDC3, ATRX, VPS72, ENO2, CYBA, ARL6IP4, OXA1L, APLP2, GPSM3, HLA-DMA, SCAF11, ALAS1, CD86, STAT1, FBXL5, HSP90B1, PSMD1, CNOT7, ITGA5, CCL2, MYLK, XG, ITIH5, IRF1, BAG6, NFATC2, TBCA, AP2S1, RGS9, USP19, FIBP, COX8A, ATP5PB, CD151, MNDA, ERH, MXRA5, RSU1, ATOX1, CAV2, EMP2, CORO1A, LYZ, NFIC, DYNC1I2, ECH1, MTPN, GLB1, MGST3, TPM2, RPS5, ZG16, VCAM1, ECE1, TXNL1, GABARAPL2, MRPL50, CD83, HIKESHI, FAM167B, CYBB, PER1, HERPUD1, UBE2D1, IL1RN, HTRA1, WFDC1, SREK1IP1, PCOLCE, VAMP3, NOXA1, SCP2, SMIM20, GNG2, PAFAH1B3, COLEC11, PSMB2, IFI30, PRRC2C, GGH, TSPAN12, FKBP2, PRKAR1A, KLRG1, CRYAB, OLA1, TSKS, LGALS2, SMU1, UFC1, YPEL5, GTF2F1, RAB3IP, BUB3, STX7, CCN2, GRB2, LSP1, RAB18, BPI, FSTL1, SUMF1, PCMT1, MRPL17, APP, CDKN2C, NDUFS2, RAB2A, APLP1, ISLR, LMAN2, FOS, SPTAN1, SDE2, SCAND1, DCXR, BCAP31, CPB1, TACC1, ELAPOR1, COMMD4, FBL, CCND1, PSMA7, NINJ1, PHAX, EIF3K, NIFK, UQCRC1, GUSB, SF3B1, APIP, GOLGB1, EEF1D, CD3E, FLI1, XRN2, UBE2G2, ABHD16A, PRELP, ETHE1, PSMC2, ERP29, HSD17B10, PTGR1, ADGRG1, RIOK2, IDH3G, FIS1, USE1, S100A11, DYNC1H1, COL5A2, CCT3, PNP, SCGN, CRIM1, ARID5B, NUBP2, YIF1B, PTPRC, NANS, MRPL36, TRIB2, COXFA4L3, GHITM, RBCK1, FAP, TSPAN1, CFD, CHMP2A, MRPL20, NUCLEOLIN, PFDN2, THBS2, HSDL2, APOL5, COA1, POLR2I, SKI, SEC11C, TMEM109, GALT, U2SURP, RPN1, CNDP2, TMEM156, UGDH, SDF2L1, NR1H3, KLF6, ADAMTS1, GPNMB, CDKN1B, GSDMD, BEX3, CTDSP1, MICU2, RALBP1, ADSS2, EOGT, LRP1, COX7A1, RPL15, MLF2, PAXX, S100A6, PNRC1, FOLR2, DNASE2, HSD17B12, EIF5, SMARCA5, MDH1, TUBB2A, DOCK9, SERPINF1, REX1BD, METTL9, C1S, IMPDH2, CD99, ABLIM1, FBLN2, RND3, HNRNPF, KDR, CLK1, PROS1, RNF7, MBTPS1, CAPNS1, ESAM, NDUFB6, PNISR, SRP19, BGN, UQCRQ, FUCA1, DUSP1, CASP6, UXT, ITFG1, UFD1, DYSF, BEX5, PIR, TRMT112, DYNLL1, CERS4, CTSA, RPGR, UPF2, RPL11, MAP4, PSMA6, SF3B2, MRPS11, PECAM1, YWHAB, RAB11B, GPX8, NARS1, EIF3I, STC1, SLC38A5, DDX5, SKIL, TMEM147, RPL14, SLC38A2, VAMP5, SELENOW, VPS26A, ADGRF5, MYL9, TP53, GSN, COL1A2, COPS6, PIGK, RABAC1, PSMD13, RALB, SUCLG1, SFT2D1, SERBP1, F3, ITGB1, OLFML2A, C3, RTN1, PARK7, ACLY, STUB1, MEF2C, COMMD9, ATP5PF, DPM1, PSMB6, CLEC2D, TOR1AIP1, COA3, S100A4, STAT3, SLC39A7, TMEM54, SEC11A, NHP2, COL6A3, ARID5A, PPT1, AHNAK, AKAP9, FN1, ACTN4, ELK3, CREM, RSF1, NUDT9, CRY2, MOB2, SASH1, PRELID1, HIF1A, QDPR, UBA1, PGRMC2, ICAM1, AIP, LASP1, SVEP1, EFCAB14, IFNGR1, CLIC2, ESF1, POSTN, TMEM176A, SDHAF2, GPS1, PAFAH1B1, PFDN1, TNFAIP3, TIMP1, JAM2, PBXIP1, VPS36, CCSER2, FBLN1, NDUFV1, ETS2, TRAPPC2L, SLC20A1, BCCIP, NDUFV2, COPZ2, INHBA, LMCD1, GNGT2, TMED4, CTSC, MALL, KCTD10, PABPC1, MAOA, CMBL, DEGS1, CCT6A, GALNT1, PSMA5, WDR1, NFIB, CLTC, RPS7, ARCN1, CLTA, TNFSF10, LAMTOR4, CD2, RPL19, EIF3E, SRSF7, CD63, OSTC, AMZ2, FLOT1, DCN, RNH1, RPS9, GPX1, YTHDF2, CDH11, PPP1R15B, TANK, RPN2, DDAH2, UQCC2, EIF5B, DPM3, AIF1, GLIPR1, SLC39A1, CTTN, ATP6V0B, RBP7, CALB1, TMEM176B, KTN1, TSC22D3, NDUFB4, TSPAN6, DDX21, RCAN1, LSM6, OSR2, DSTN, SEC14L1, CLPTM1, SAT1, CYB5R3, PRDX2, PLK2, MEOX2, CHMP4B, SWAP70, ADGRL4, DST, EIF3A, NEDD8, OAT, ACAA2, UBA52, MAGED2, PIP4K2B, NDUFB10, HNRNPD, FBN1, PCMTD1, NMI, CLEC3B, PRP4K, ARHGEF12, RTF1, SEPTIN7, PTPRG, ABCA9, C12orf57, TCF4, FAM3C, SLC35B1, EDNRB, UBE2L6, ARID4B, ABT1, TSPAN13, TSPO, FAM32A, ACTB, PDLIM4, SFRP1, PSMB7, WASL, BAZ1A, AKAP13, TRA2B, PDIA4, UTP3, SF3B6, VAMP7, CUTA, EIF4A2, ATP6AP1, PPP2R2A, NCOR1, FBXO6, ACADVL, OLFML1, BZW2, EMCN, PMP22, CHCHD2, COL5A1, NUPR1, BOLA1, CSF2RA, LARP7, PHPT1, LATS2, FAM162A, MSRB3, RAB11A, SYT13, CALU, ZDHHC6, DDIT4, P4HA2, SLC25A5, BCL7C, PQBP1, KIAA1191, NAA20, LCP1, NDUFB9, NDUFS3, GEM, GUCY1B1, RPL35A, LSM7, ECM2, PRCP, CIB1, FCGRT, COPS5, APRT, EFCAB12, SDC4, TKT, SEC61G, ANXA4, ACTR1A, TFPI, CLU, SPARC, S100A13, ITGB1BP1, RPL18, LAMA2, B2M, NDFIP2, MPDU1, ABRACL, TAOK3, COX5B, ATF3, VPS35, TMEM59L, PRDX6, FGL2, UBE2E3, TRAF3IP2, C1D, FAU, PPIL1, COX14, ZCRB1, TNIP1, CALM1, ATF4, PABPN1, RELL1, ST13, SOD1, PSMB8, UTRN, OS9, TIMM50, TRAM1, ITM2C, CCN5, HINT2, ACTN1, NFE2L2, HDLBP, P4HB, EBF1, DBI, COX4I1, TDG, TRAPPC5, FXYD1, KIF5B, C1QB, ARHGAP29, GPBP1, WNK4, CSRP2, BRD2, UBE2V1, IPO4, ALDH9A1, ETS1, RAB5C, KRTCAP3, RSRC2, RPS27A, COMMD3, APOE, CD9, PRPF31, PSMD2, CNN3, NAA10, GINM1, MVB12A, MTMR2, RPL28, CARTPT, HP1BP3, NPC2, ATP1A1, PTPN12, METTL5, NME1-NME2, ARPC1A, COPE, MRC1, ASNSD1, DCTN3, MGLL, PPP3CA, PODXL, PPP1R18, POLE3, TPI1, SDR39U1, CADM1, ARGLU1, NGF, STAU1, SLC30A8, TSC22D1, NDUFA8, LMNA, LIMA1, PITPNB, ARPC1B, RPS24, CNRIP1, ATP6V0E1, CAPZA2, APOLD1, PLCB3, ARHGEF25, SLC38A10, ZFAND2A, HNRNPH1, PPP1R15A, TUBB4B, DDX24, RBM18, PTPRM, DNAJB1, LTBR, PCSK2, HAGH, JMJD1C, C1R, PICALM, ESM1, MEI4, GLO1, SNX5, DERL2, COL15A1, NUDC, EEF1B2, KDELR2, HSPB1, NBEAL1, TRIR, GTF2I, SAT2, ENPP2, MYL12B, ACTA2, FXYD5, DLL4, GASK1B, CNBP, ANKRD12, LAMTOR2, NUCB2, LSM4, FNTA, RRP1, MSN, COQ10B, ILK, NR4A1, ICAM2, SPINT2, LAPTM5, GSTM3, FAM204A, FCER1G, SRP14, MAP2, CD48, PLVAP, MYO6, ITGBL1, HM13, SAP18, SMC3, SRP72, TAF9, HSD17B8, TM4SF4, LTBP1
Column: 44356_2025_26_MOESM1_ESM.xlsx-ST5-hs_ensembl_gene_id

Genes (517): ACSBG1, DDAH1, LUZP1, GOLM1, GAP43, OLFML3, RPS27A, ROMO1, KLF11, TBCA, PLAU, FSTL1, SCAND1, ZNF296, SYT13, NDUFB10, CLPS, RGS1, ZFP36L2, PER1, AMT, COL8A1, TFPI2, PTHLH, CRACR2B, CA2, SDHAF2, ADAMTSL2, FAM78A, IGFBP7, CHGB, APOL5, FXYD5, TIMP3, DAB2, RPL27, PRDX6, SNRPN, ACTA1, MPZ, OLFML1, NUF2, MRC2, ELMO1, RGS9, CTRC, TMEM176A, VGLL4, UTRN, STRADB, HAS2, ATF4, EMCN, TGIF2, IAPP, TFPI, CLIC1, SEMA3C, SRP19, ATG7, RPS10, CRABP2, KIF13B, ADAMTS4, CPA1, ASH2L, GNG8, SLC38A5, DYDC2, CDCA3, ECRG4, RANBP10, ESM1, SPARCL1, ATP6V0E1, MSN, MZT1, KLHL2, COL3A1, PCBD1, DYNLT3, PSMB1, ZFP36, ARID5A, RAB34, CLU, SUMO2, ARHGAP29, FNDC1, ISLR, DNASE2, LGALS1, GBF1, FEZ1, EDNRB, TSTD1, TAGAP, ISG15, ROPN1L, ZZEF1, DUSP1, CADM1, DPP4, ATOSA, PTPRG, RPS3A, EDEM1, SYTL2, SEC61G, EIF4A2, GLIPR2, SLC2A2, UBL5, B2M, SNAI1, OAF, S100A6, SSR4, EEF1A1, CLEC2D, ACLY, CDT1, HK1, NDUFB2, CTNNB1, PRDM1, IDNK, SMC4, NFE2L2, DOCK9, SEPHS1, ATF3, IL33, PCSK2, CCNB2, PEG3, SLAMF7, BIK, TMEM214, LGI4, BCL2, TROAP, SCG2, CRYBA2, TBC1D1, TAGLN3, IL12A, F3, PDE4B, CD99, CFAP65, SDC1, XAF1, RPS6KA1, STT3A, GCGR, CKAP2, ALDOC, PNLIPRP1, NEFL, SNCG, AFAP1L2, AGMO, PIK3R1, ANKRD29, THY1, MYO1C, ADD3, TOP2A, COL1A1, COQ10B, EMP1, FXYD2, GYPC, PFDN6, C1R, PPY, MAP2, NIBAN1, PHPT1, COX4I2, TXNDC5, TNFSF10, VIM, HEATR1, COL14A1, CALB1, CSRP2, NFATC2, LMO4, ELAPOR1, DERL3, RBMS1, BRCA2, TMEM176B, SGCE, SNRPG, PSMD13, SOX2, TTYH1, RELN, RPL19, SMDT1, TPT1, PLEKHO1, APOE, COL1A2, POSTN, CPNE8, LGALS3, MEI4, CARTPT, LY96, COX8A, KIFC3, UVRAG, HLA-DRB1, C1S, CRYAB, MPPE1, PLEC, TFF2, OGT, FXYD1, COL5A2, NICOL1, COX7A2L, MGST3, SOHLH1, BGN, TXNDC11, RPS18, GFRA3, PMP22, RAPGEF2, NRN1, MYL9, GNG10, BFSP2, MCL1, EFEMP2, AHCTF1, ARRDC5, PNLIP, RPL3, ELL, UQCRQ, RPL31, TIE1, NEDD9, CENPN, SCG5, PPP1R15A, COX17, GFAP, GABRE, TEAD2, OLFML2A, ECEL1, MILR1, EIF1, PKIB, NFKBIA, JUN, AHNAK, PRPF38B, GADD45A, OAS1, CENPP, KIF18B, SEC24A, PROS1, RPL23, PIR, TBXAS1, MEIS1, VCAN, COL6A3, PENK, PRDX1, RPL10A, RAB25, FBN1, ASS1, ARL4A, PMEPA1, RPLP0, ANXA1, LRP5, CADM4, SGK1, LGALS2, SCARA3, COL18A1, ITGB2, PIMREG, SLC29A1, DBF4, SERPINE2, SLC14A1, SLIRP, MYOF, CAVIN1, RHOH, SAT1, ELF3, PLPP4, SERPINF1, SLC4A7, MCM5, HEMGN, RPL36AL, RPL27A, FAP, FOS, FLI1, SKAP2, BCL2L12, GGTA1, GABRA5, LGALS9, CLTRN, GRK5, PANK3, AMDHD1, MATN2, TNFRSF18, FOLR2, KERA, MAP4, CXCL10, NPPA, MYCT1, TENT5B, MFAP4, HAGH, COXFA4L3, WIPI1, CELA1, PBRM1, TMA7, CCN1, CCL2, WSB1, FAU, PLEKHA2, PROM1, CDH13, TGFBR2, PHACTR2, MYLIP, NGFR, CD3D, MLIP, KCNA1, CD69, ANLN, LGI1, SPARC, NDUFA8, UQCC2, TPX2, MMP23B, ZC3H7A, ATP5PF, RPS17, GPX3, SPATS2, SCG3, MGLL, CDH19, RARRES2, GOLGA7, RUNDC1, GFRA2, OAS2, CD40LG, CD48, GADD45B, COX5B, RBP4, TH, RSAD2, SELL, RPS6, SYCN, CTRL, TM4SF18, TNFRSF17, DMD, CALM1, DCN, ITIH2, SRPX2, RPL21, EMC9, CDC20, CHL1, SLC30A8, SPP1, FAS, IL2RG, TSC2, RPS21, RBP7, SLC38A2, PLK2, ELOB, SCRG1, GLO1, HJURP, CALCA, CDKN3, UCHL1, ACTB, PRRX1, EMP3, PJA1, NFKB1, SEC61B, CHAC1, MSRB3, MGARP, GALK1, CCND2, RPL7A, RPS7, DGKD, CEL, SULT1C4, DDIT4, CENPU, GEM, PIEZO2, GNG11, VCAM1, STAT1, NOTCH1, CADM3, TPRG1, COL15A1, ERH, KIF2C, TNC, DRC10, STMN2, ADAMTS1, ALDH1A3, KCNK5, KLF6, MAN1A1, IRF1, FIS1, CAPG, SERPING1, GPX8, PSMA7, COL9A1, CDCA7L, CSF2RB, ITIH5, ATP5MC1, MEF2C, ACSL5, PRDX4, BHLHE40, POU2AF1, KNL1, PNP, NEDD8, SAMSN1, MRPL50, AQP1, EFEMP1, TRIB2, ADA2, MSANTD3-TMEFF1, CHCHD2, ACP5, ZNF45, RBP1, IRAG2, ANXA4, LSP1, NACA, PLP1, BEX4, CYBB, FLVCR1, LUM, USHBP1, CENPW, FOSB, CD3G, ACTN4, TGFBR3, LY9, TIGAR, SCN7A, LMO3, NDRG1, HMGB2, SKIL, NDC80, EFCAB7, MAOA, CDR2L, PLPP3, STOM, CALU, EMP2, MT2A, SLC7A5, S100A4, WRNIP1, MND1, NR4A1
Column: 44356_2025_26_MOESM1_ESM.xlsx-ST8-gene

Genes (79): TSC22D1, RPN2, CALM1, PNLIPRP1, TFF2, EEF1A1, STXBP6, TXNIP, NCOR1, TMEM59, CLPS, PNP, GPX3, MORF4L1, CPB1, CUZD1, NFU1, ZG16, MT-ATP6, TOX, TSPAN13, UBC, KRT222, PSMB7, SYCN, HMGN2, CSRP2, TFF3, ELMO1, AP2S1, DNTTIP2, PSMA7, IAPP, CTRL, NUCKS1, CPA1, HSP90AA1, RPL10A, EGR4, CTRC, HMGB1, RTBDN, CNBP, CYCS, EIF4A2, SLC29A1, SCGN, DNASE1, RNASEK, PSMD13, KLK1, INS, PNLIP, MT2A, ABCC8, SCP2, ROMO1, MT-ND3, MT-CYB, GP2, UCHL1, PLA2G1B, RPS3A, CLTRN, MT-ND2, RPL31, ALDOB, KPNB1, PAIP2, MT-CO3, NAP1L4, GSTP1, ERAL1, COXFA4L3, ANXA4, CEL, ACLY, ATP1B1, CPA4
Column: 44356_2025_26_MOESM1_ESM.xlsx-ST11-gene

Genes (98): PHACTR1, EEF1A1, IL1R2, DNAJB1, CD83, CXCL8, UBC, IRS2, BLVRB, IAPP, RPS12, HSP90AA1, MEI4, DDIT4, ZFP36, CCL8, PDPN, FOSB, PDE4B, UBB, RPL28, NR4A2, MSR1, PTMA, GTF2B, RAB18, RGS1, RTN1, MAP2K3, EIF1, HNRNPK, NR4A1, RPS16, MRC1, TNFSF10, ANXA1, RPL27A, RUNX3, B2M, RASGEF1B, TMBIM6, CREM, SPCS2, CXCR4, CDKN1A, IL1A, RPL12, LCP1, EIF4A1, AKAP13, INS, HERPUD1, FOS, NFKBIA, CCL4, PSMB8, SAT1, CSF2RA, C5AR1, PLAU, PNRC1, TSC22D3, ACTB, IL1RN, IL18BP, CST3, ARPC1B, EHD4, SH3BGRL3, ALAS1, S100A6, NINJ1, SKIL, NFE2L2, SEC14L1, TIMD4, HBEGF, ETS2, CD86, ICAM1, CLEC12A, HAVCR1, EMD, EIF3A, NAMPT, RPLP0, CLPS, PLIN2, HLA-DRB1, CD80, HEBP1, TNFAIP3, GADD45B, TSC22D1, PRDX6, PSMB9, CTSD, MGST1
Column: 44356_2025_26_MOESM1_ESM.xlsx-ST12-gene

Genes (87): CXCL8, IL18BP, PDE4B, ACTB, PSMB8, NINJ1, TIMD4, TNFAIP3, HERPUD1, TSC22D1, HBEGF, GADD45B, SKIL, TNFSF10, FOS, EMD, C5AR1, IL1R2, NR4A1, CST3, SH3BGRL3, MSR1, RASGEF1B, IL1A, PLAU, EEF1A1, B2M, CREM, NAMPT, EIF3A, ARPC1B, PDPN, RUNX3, SAT1, ALAS1, ANXA1, NFE2L2, DDIT4, GTF2B, MEI4, CD86, RPS16, MGST1, SPCS2, PNRC1, CD80, RPL28, BLVRB, CLEC12A, CLPS, RTN1, CCL8, TSC22D3, DNAJB1, PRDX6, ICAM1, IRS2, SEC14L1, HAVCR1, PSMB9, CD83, ETS2, MAP2K3, ZFP36, IAPP, RGS1, EHD4, MRC1, PLIN2, PHACTR1, S100A6, NFKBIA, INS-IGF2, CXCR4, HEBP1, UBB, CDKN1A, PTMA, AKAP13, FOSB, IL1RN, LCP1, TMBIM6, RAB18, NR4A2, EIF1, CSF2RA
Column: 44356_2025_26_MOESM1_ESM.xlsx-ST12-HGNC_symbol; 44356_2025_26_MOESM1_ESM.xlsx-ST12-hs_ensembl_gene_id

Genes (9): CPA4, PNLIPRP1, CEL, SYCN, PNLIP, CTRC, CLPS, ZG16, PLA2G1B
Column: 44356_2025_26_MOESM1_ESM.xlsx-ST13-gene

Genes (8): ZG16, CPA4, SYCN, PLA2G1B, PNLIPRP1, CEL, PNLIP, CLPS
Column: 44356_2025_26_MOESM1_ESM.xlsx-ST13-HGNC_symbol; 44356_2025_26_MOESM1_ESM.xlsx-ST13-hs_ensembl_gene_id

Genes (61): JAG1, PDGFA, CXCL12, CXCL8, COL1A2, ANGPT2, LAMA2, CNTN1, BAG6, APP, JAM2, OSM, LGALS9, PECAM1, COL1A1, FASLG, VTN, LRRC4C, POSTN, THBS1, LAMC1, APOA1, SPP1, MPZ, LAMB3, NGF, CLDN1, THBS3, JAM3, AGRN, THBS2, CCL19, GJC1, COL9A1, COL3A1, ESAM, LAMB1, NRXN2, CCL8, COL6A3, CCL2, FN1, CD99, GUCA2A, PTPRM, SELL, CCL5, SELPLG, PTN, CD69, L1CAM, CD40LG, PTPRC, C1QL1, NAMPT, VEGFC, CADM1, APOE, CLEC2D, DLL4, PDGFD
Column: 44356_2025_26_MOESM1_ESM.xlsx-ST14-ligand

Genes (39): KLRB1, NUCLEOLIN, CLSTN1, CD36, P4HB, PECAM1, MRC1, JAM2, SELL, CADM1, ADGRB3, GJC1, PTPRF, CXCR4, CCR7, L1CAM, SDC4, FAS, MPZ, CD40, DAG1, PDGFRB, FLT4, SDC3, JAM3, PODXL, GUCY2C, PTPRM, CLDN1, CD99, NOTCH1, SDC2, KDR, ADGRG1, NGFR, NCR3, ACKR1, ESAM, PTPRC
Column: 44356_2025_26_MOESM1_ESM.xlsx-ST14-receptor

Genes (25): SELPLG, GUCA1A, FN1, PTPRC, PTPRM, F11R, SPP1, AGRN, VTN, APP, OSM, CD99, MPZ, SELL, CD40, NAMPT, PECAM1, L1CAM, CRYGC, NGF, PTN, FASLG, ESAM, THBS1, VEGFA
Column: 44356_2025_26_MOESM1_ESM.xlsx-ST14-pathway_name

Genes (6): INS, SST, CEL, EGR1, PPY, MYH11
Column: 44356_2025_26_MOESM2_ESM.pdf-1-Unnamed_3

Paper: PMC12106163 (part 2 of 2)
